Paper: PMC3401231
Gene lists read by software from the paper's tables and supplementary files (Rummagene). Names were converted to human gene symbols, whatever the organism studied; row order is not kept.

Column: pone.0041003.s006.xls-293T_Flag-Tax-1_down-Gene_symbol
Caption: respectively, while fewer (29, 15 and 42 genes for Tax-1, -2 or -3 respectively, **Table S3**)  List of genes down-regulated following Tax expression in 293 T and MOLT4 transduced cells. (XLS)  Click here for additional data file
Genes (65): METRN, SNCA, EPHA4, CSPG5, GAS1, ADRB1, FLRT3, MAF, MN1, H2AC6, ZNF467, ZNF703, TXNIP, REXO2, DACH1, FAT4, VAMP4, TEAD2, ST6GALNAC5, IGFBP5, EPHA7, LAMA4, FOXC1, MATK, ANGPT1, FZD8, MID1, PCDH18, STC1, GDF11, ZIC2, SEMA3C, CORO6, RIMKLB, ID2, SOX4, NREP, HOXD13, PBX1, HOXA6, DLX2, SLIT2, SHISA3, SAMD11, ADAMTS6, TMEM100, DLX1, ANXA1, ZNF503, TGIF1, KRTAP19-1, GPC3, TSHZ1, ITPRID2, HSD17B14, ARRDC3, HOXA5, COL14A1, SLC10A3, CT55, SESN3, MLLT3, RET, HOXA10, SLC8A1

Column: pone.0041003.s006.xls-293T_Flag-Tax-2_down-Gene_symbol
Genes (19): RAP1A, SEMA3C, CCDC38, FOXC1, SLC26A7, SOX4, AFF4, TMEM141, LAMA4, FAT3, SLC30A7, MAP2, ZNF503, GDF11, INTS6, HERC3, ANXA1, ZNF467, ABTB3

Column: pone.0041003.s006.xls-293T_Flag-Tax-3_down-Gene_symbol
Genes (31): COL14A1, CLU, ZNF33A, FOXC1, ANXA1, CORO6, SLC26A7, ANGPT1, KRTAP19-1, FLRT3, STC1, TXNIP, WNK3, LAMA4, SLC24A1, TNIK, PGK2, ZNF467, SEMA3C, PRSS23, ARRDC3, GDF11, MAP2, SLC8A1, ADAMTS6, FAT3, SOX4, EYA1, PCDH18, DOHH, ZNF503

Column: pone.0041003.s006.xls-sorting_Flag-Tax_DOWNREGUL_293T-Gene_symbol
Genes (85): TXNIP, HOXD13, TMEM141, VAMP4, ZNF703, ST6GALNAC5, SAMD11, HOXA5, HOXA6, HOXA10, ADAMTS6, RET, PCDH18, ZNF33A, TGIF1, MATK, EPHA4, CORO6, TSHZ1, DOHH, LAMA4, AFF4, TNIK, TEAD2, ANGPT1, DACH1, NREP, GPC3, RIMKLB, ZNF467, SNCA, SLC26A7, TMEM100, FAT3, ZIC2, FLRT3, HERC3, ID2, STC1, EYA1, MN1, ZNF503, GDF11, SEMA3C, FAT4, SOX4, H2AC6, ANXA1, INTS6, MAF, FZD8, CLU, ADRB1, CT55, FOXC1, EPHA7, SLC8A1, SLC24A1, PBX1, PGK2, SLIT2, METRN, COL14A1, ABTB3, DLX2, ITPRID2, IGFBP5, ARRDC3, REXO2, PRSS23, GAS1, DLX1, HSD17B14, MLLT3, RAP1A, WNK3, CSPG5, KRTAP19-1, MID1, SLC30A7, CCDC38, MAP2, SESN3, SLC10A3, SHISA3

Column: pone.0041003.s006.xls-MOLT4_Flag-Tax-1_down-Gene_symbol
Genes (17): ABCA1, TTC9, TOX2, ARHGEF26, RASGRP2, MBD6, ID1, RUBCNL, TRPC3, PTPRD, SMIM43, CDK5R1, ZNF829, CLEC4A, GPC2, PCSK5, LATS2

Column: pone.0041003.s006.xls-MOLT4_Flag-Tax-2_down-Gene_symbol
Genes (11): ODF2L, TMEM255A, DHRS2, ABCA1, DPP4, ITGA6, RAP1A, GGA2, PDK1, PLAC8, CHRNA3

Column: pone.0041003.s006.xls-MOLT4_Flag-Tax-3_down-Gene_symbol
Genes (33): GGA2, CHRNA3, GALNT12, VANGL1, ZNF423, MTSS1, PTPRD, CDK5R1, STAU2, ADCY1, ODF2L, LATS2, PMEPA1, MPHOSPH6, TOX2, MPP7, GPER1, EPHB6, RASGRP2, RUBCNL, ABCA1, ADA, MYL4, OTX2, PCSK5, TIA1, POU4F1, DPP4, CLEC4A, IRS1, USP7, RNASET2, ITGA6

Column: pone.0041003.s006.xls-sorting_Flag-Tax_DOWNREGUL_MOLT-Gene_symbol
Genes (46): ZNF829, STAU2, ADCY1, TMEM255A, ABCA1, ITGA6, PLAC8, RASGRP2, MTSS1, SMIM43, USP7, TOX2, GGA2, GPER1, MYL4, LATS2, OTX2, RNASET2, TIA1, EPHB6, MPHOSPH6, MPP7, PTPRD, TRPC3, DPP4, PDK1, POU4F1, GALNT12, PCSK5, ARHGEF26, TTC9, CHRNA3, ID1, GPC2, ODF2L, CLEC4A, VANGL1, RAP1A, DHRS2, PMEPA1, RUBCNL, MBD6, IRS1, ZNF423, CDK5R1, ADA

Column: pone.0041003.s005.xls-293T_Flag-Tax-1_up-Gene_symbol
Caption: up-regulation of 268, 187 or 212 genes, respectively, corresponding to 318 unique deregulated genes (**Table S2**)  List of genes up-regulated following Tax expression in 293 T and MOLT4 transduced cells. (XLS)  Click here for additional data file
Genes (221): TMCC2, IFIH1, BMP2, PTGES, GADD45B, COL22A1, TCP10L, UBD, SH2B3, PTGER4, FAM43A, PCSK2, BIRC3, HLA-DOB, RHEBL1, MYOF, NAV2, FOXN4, ARHGAP31, TENM2, CCL20, NOL4, FLVCR2, HLA-G, COL12A1, IL5RA, HLA-C, NEDD9, CAV1, JAK3, KIAA1217, CCNA1, NFKBIA, GBP3, NEBL, PSMB9, DEPP1, GPR50, HIVEP2, TNFAIP3, ITGB8, ABTB2, IL27RA, CXCR4, PELO, TAPBP, CSF1, CD70, PI3, ERAP1, STING1, STAT1, SLFN5, NIBAN1, MOB3B, FBLN5, TAPBPL, CCL2, IRF1, SGPP2, JAM2, AQP4, CD83, NPL, CCL5, SLC39A9, RFTN1, TFPI2, NTRK2, TAP1, MSX1, TNFAIP8, HAS2, DDR1, COBL, IER3, C1QTNF1, IL32, SOX8, DCLK1, CCL1, SDC4, FAS, SPATA16, BUD31, SORCS1, CA8, FSCN1, RELB, NAT1, PSME2, ZCCHC12, TGFA, TAP2, SCG3, CYLD, SYTL4, ZBTB46, CXCL2, SCN4B, BATF3, CAPN12, NFKB2, ANO9, SORL1, IFI30, PCDH8, DUSP1, FMNL3, MAP3K8, CXCL10, FBN1, IL18R1, DOCK10, MEGF11, DTX4, BCL3, TNC, IL15, TRIM22, CHST13, PAPPA, CDC20B, TJP2, EMILIN2, NR4A2, PLAT, CD44, CXCR2, PTX3, HLA-F, CLIP2, SSTR2, SNAP25, IFIT3, CDH11, SLC7A2, MMD, EGFL6, PRR7, ADGRG2, CXCL6, FSTL3, IER2, PTCHD1, KRT17, CSTA, SERPINA3, TRAF1, SNCAIP, RASSF5, LAMP3, CDC42EP5, G0S2, TMEM200A, MYB, CXCL8, PDZD2, CD80, CCND1, TPPP, IKZF1, SUSD4, NR4A1, TNFAIP6, PLCE1, ZMIZ2, RASGRP1, ZC3H12A, PER1, CLIC5, CA3, CD40, HLA-DQA1, TNFSF4, ELOVL7, ZNF267, ALPK2, TNF, SELENOM, CCDC28B, LSS, CD24, EGR1, TNFRSF9, STX4, LACC1, ERAP2, NUP153, N4BP2L1, NDE1, PSME1, REL, CX3CL1, PCDHB6, NFKBIZ, ETS1, PPP2R2C, NAV1, MATN2, VCAM1, CSRNP1, HLA-B, TLR3, NINJ1, GEM, CD58, KLF5, LAMB3, EBI3, CXCL3, OLFM3, SH3GL2, RGS5, ICAM1, MTSS1, EPSTI1, SORBS1, PHLDA2, SELE, JUNB

Column: pone.0041003.s005.xls-293T_Flag-Tax-2_up-Gene_symbol
Genes (149): HAS2, NOL4, ICAM1, IL15, EMILIN2, AMBN, CDC20B, PPP1R14C, CXCL1, CX3CL1, PDZD2, DDR1, SNAP25, ID3, ERAP2, CCL5, IL5RA, NR4A2, AQP4, MAP3K8, PLAT, GADD45B, NFKB2, DEPP1, SELE, CAV1, CXCL8, ID1, SERPINA3, FLVCR2, G0S2, NUP153, BIRC3, CSRNP1, TPPP, NFKBIZ, RFTN1, CCNA1, OLFM3, JAM2, GBP3, NFKBIA, KRT17, ANO9, ZMIZ2, DTX4, BCL3, TNF, SSTR2, CD83, NR4A1, GEM, ETS1, IRF1, COBL, CA8, PI3, PLCE1, TAPBPL, PCSK2, PTGES, PELO, ZC3H12A, FIBIN, IFIT3, NCOA7, WNT5A, CD70, PTGER4, APLF, PSMB9, KLF5, CXCL2, HIVEP2, TNFRSF9, BMP2, MYB, TFPI2, MT1M, GPR50, PTX3, MT1G, REL, NTRK2, TAP1, JUNB, COL12A1, CCL20, EBI3, LRRTM2, FMNL3, STUM, SCG3, SGPP2, TJP2, CDC42EP5, CFI, NEDD9, HEATR1, IKZF1, FAM43A, SPRY4, ELF3, ZCCHC12, IER3, PSME1, IER2, CCL1, TLR3, CHST13, ABTB2, DOCK10, TAPBP, CXCL3, CXCL10, MT1X, DUSP1, CD58, OLFM1, SLFN5, ADGRG2, CALCB, COL22A1, TNC, MT2A, TNFAIP6, IL32, MSX1, TNFAIP3, JAK3, ERAP1, PPP1R15B, CDH11, CXCL6, CXCL5, EGR1, IFIH1, UBD, VCAM1, ALPK2, RELB, CCL2, LAMB3, MT1F, NAMPT, TRIM22, PRF1, EGFL6, CSF1

Column: pone.0041003.s005.xls-293T_Flag-Tax-3_up-Gene_symbol
Genes (175): MT1G, CDC42EP5, SNAP25, UBD, SERPINA3, MAP3K8, NFKBIA, NRARP, MYB, SORCS1, TNFAIP3, ERAP2, NR4A1, NUP153, ADGRG2, IL15, SLFN5, RELB, TAPBP, PPP2R2C, VCAM1, GBP1, CXCL8, CHST15, SSTR2, CCL2, FAS, PSMB9, PDZD2, CD83, CA8, STUM, NOL4, EMILIN2, IER3, AGRN, EBI3, RFTN1, BMP2, APLF, ZHX2, ZCCHC12, CXCL6, CSF1, CD44, COL22A1, SDC4, TLR3, WNT5A, ERAP1, TAP2, CCND1, CLIC5, HAS2, ZMIZ2, JAK3, GBP3, TRAF1, TNFRSF9, DTX4, BCL3, PTX3, CDH11, TNC, HIVEP2, CD70, CX3CL1, PHLDA1, CXCL1, ABTB2, ALOX5, MT1F, RHEBL1, IFIT3, KLF5, NFKBIZ, FAM43A, MT1M, LACC1, TNFAIP6, BIRC3, IRF1, FLVCR2, CA3, CDC20B, ELF3, DEPP1, PSME1, IFIH1, PTGES, DDR1, EGFL6, NAV2, PELO, PTGER4, SH2B3, CCL5, HLA-DOB, COBL, EGR1, CCNA1, CCL20, NFKB2, CLIP2, CHST13, ID1, SLC7A2, SORBS1, PLAT, TRIM22, TNF, CAPN12, AMBN, ETS1, REL, DOCK10, DCLK1, VCAN, FIBIN, ZC3H12A, CAV1, SUSD4, MYOF, TJP2, NEDD9, PPP1R15B, NR4A2, COL12A1, CD58, ICAM1, C1QTNF1, GADD45B, SPRY4, ANO9, TAP1, CXCR2, AQP4, TNFAIP8, ALPK2, JAM2, PCSK2, GEM, G0S2, TFPI2, CXCL10, FOS, IL27RA, GPR50, MT2A, MT1X, IKZF1, SELE, MATN2, PAPPA, TAPBPL, CXCR4, LAMB3, STAT1, PPP1R14C, CXCL5, CCL1, PI3, IL32, KRT17, OLFM3, CXCL3, MSX1, ZBTB33, JUNB, SGPP2, CYLD, SCG3, FMNL3, TPPP, CXCL2

Column: pone.0041003.s005.xls-sorting_Flag-Tax_UPREGULAT_293T-Gene_symbol
Genes (261): JUNB, SGPP2, FIBIN, FOS, GBP3, SNCAIP, OLFM3, DUSP1, CLIC5, OLFM1, SPATA16, IFI30, ID1, NCOA7, IFIH1, NTRK2, PLCE1, NUP153, RHEBL1, MT1M, NOL4, SLFN5, CSF1, MYB, MEGF11, HLA-DOB, CCL5, IRF1, CXCL5, NAV1, HLA-F, NAT1, KRT17, BCL3, SYTL4, AQP4, EMILIN2, CALCB, IL18R1, NEBL, ID3, SELE, STAT1, CXCL8, KLF5, TAP2, FOXN4, PHLDA2, EGR1, DEPP1, TGFA, GBP1, IER3, CDC42EP5, NR4A2, TENM2, SSTR2, NAV2, ERAP1, ELOVL7, JAM2, EBI3, HIVEP2, CAV1, ADGRG2, CXCL10, EGFL6, CXCL3, FAS, UBD, TNFAIP8, TNC, CCDC28B, TAPBP, C1QTNF1, NAMPT, CA8, ZBTB33, CHST15, BIRC3, CLIP2, TNFRSF9, BUD31, MAP3K8, AGRN, STUM, KIAA1217, ETS1, NFKBIA, ERAP2, STX11, G0S2, PCSK2, ZMIZ2, FSTL3, NFKBIZ, RELB, DDR1, HLA-C, CCL20, SLC7A2, CXCL2, NINJ1, FLVCR2, CXCR4, CDC20B, TLR3, HEATR1, APLF, MT1G, RFTN1, PTX3, ZHX2, CCND1, NFKB2, IL32, TMCC2, ZC3H12A, ALOX5, ZNF267, TNF, SH2B3, NIBAN1, TRAF1, TCP10L, RASGRP1, CD24, PHLDA1, NDE1, CD58, SORCS1, GEM, DOCK10, AMBN, PSME1, TAP1, SLC39A9, EPSTI1, PCDH8, ANKRD33B, CCL1, GPR50, BMP2, FSCN1, SNAP25, MOB3B, PER1, CFI, CCBE1, LAMP3, HLA-DQA1, PDZD2, SORBS1, MATN2, ZBTB46, TMEM200A, TNFSF4, SERPINA3, MT1F, PAPPA, NPL, SPRY4, MT1X, FBN1, SUSD4, FBLN5, SOX8, CSRNP1, LSS, KCND3, IL15, PRR7, PLAT, PPP2R2C, SH3GL2, SCG3, COL22A1, CD80, PPP1R14C, ANO9, WNT5A, IL5RA, TFPI2, TPPP, PTGER4, GADD45B, RGS5, CXCL6, PCDHB6, FAM43A, CA3, PSMB9, PSME2, MTSS1, LACC1, SORL1, TNFAIP6, IER2, CCL2, TRIM22, CXCL1, PTCHD1, MMD, MT2A, CD70, CHST13, CD83, CX3CL1, MYOF, TAPBPL, DTX4, SCN4B, DCLK1, IFIT3, PTGES, N4BP2L1, COBL, CSTA, PI3, CD40, TNFAIP3, RASSF5, BATF3, HLA-G, NR4A1, IKZF1, ICAM1, PRF1, VCAM1, ELF3, TJP2, MSX1, LRRTM2, ALPK2, JAK3, NRARP, ITGB8, STX4, SDC4, COL12A1, CD44, CAPN12, NEDD9, CDH11, REL, CXCR2, PELO, STING1, ARHGAP31, CYLD, SELENOM, LAMB3, HLA-B, ZCCHC12, PPP1R15B, FMNL3, IL27RA, HAS2, VCAN, CCNA1, ABTB2

Column: pone.0041003.s005.xls-MOLT_Flag-Tax-1_up-Gene_symbol
Genes (136): PTGER4, IFIT3, RAB27A, NCOA7, MAP3K8, DAAM2, CYLD, RGS16, IL10RA, HLA-B, BCL3, SORD, RUNX2, REL, NEDD4L, COL6A1, RASSF2, CFLAR, NAB2, RNF19B, DUSP1, GAD1, IL15, MEF2C, FEZ1, TRIB1, DUSP22, JAM2, PNRC1, TNFSF4, CDH1, ADGRG6, CACNA1D, ACSL6, CTSB, SGK1, PDGFA, VAMP8, PDLIM4, NAMPT, SSTR2, DUSP10, YAP1, PTP4A3, PFKL, MAP7, DENND4A, NINJ1, STAT2, EGR3, FILIP1L, NFKBIZ, DHRS3, BTG2, MAML2, KLHL5, SDC4, TNFSF9, NR4A1, TRAF4, INPP1, BACC1, TMEM120A, GGT1, TGFBR3, NPL, STX11, ZEB2, INTS6L, VCAM1, RBMS3, ZFP36L1, SLC25A44, CHST6, COTL1, HLA-A, RASSF4, BIRC3, NFKBIA, CCDC28B, RXRA, LHX2, BHLHE40, TMEM200A, SPOCK2, TMEM45A, PLAT, HLA-C, MTFP1, ITPR1, FSCN1, ARHGAP31, TIMP3, FLVCR2, HIP1, DMD, COL1A1, ZBTB46, SYNGR2, FAS, CHRNA6, AGPAT3, CAPN5, RORA, EGR1, GEM, OPTN, GATA3, RAB9A, IER2, TAGLN2, JAK3, LTB, TIFA, PHLDA1, ICAM1, IER3, CD83, TANK, GADD45B, PAG1, TRAF1, RELB, ACSL1, TNFAIP3, CHST15, RPL36, SMAD7, CSRNP1, TRIP11, NFKB2, ALCAM, NEDD9, TNIP1, KLF3, JUNB

Column: pone.0041003.s005.xls-MOLT_Flag-Tax-2_up-Gene_symbol
Genes (56): OPTN, RORA, CYLD, TMEM200A, PHLDA1, CREBRF, EGR1, JAK3, GEM, MAP3K8, PDGFA, NFKBIA, FEZ1, SLIT2, ABAT, JAM2, IER3, NINJ1, IFIT3, TRIM22, PAG1, HLA-B, SMAD7, SGK1, COL1A1, TRAF4, CD83, RELB, RGS16, APLF, TNFAIP3, BCL3, LYST, FILIP1L, PTGER4, COTL1, DUSP10, NFKB2, BACH2, NFKBIZ, SDC4, CD53, CHST15, DUSP1, ACSL6, BACC1, TGFBR3, FBN2, VCAM1, NAMPT, EPAS1, FAS, BIRC3, EGR3, IER2, LTB

Column: pone.0041003.s005.xls-MOLT_Flag-Tax-3_up-Gene_symbol
Genes (169): PDLIM4, ABAT, JAG1, PTP4A3, ZBTB1, SSTR2, EPAS1, NFKBIZ, GATA3, ADGRG6, RARA, B4GALT1, RGP1, CXCL2, RGS16, TSPAN17, CHST6, YAP1, IRF2, BACH2, RAB27A, BHLHE40, JUNB, JADE2, TGFBR3, IL27RA, NIBAN1, RORA, ARHGAP31, SPOCK2, INTS6L, MEF2C, PSTPIP2, ICAM1, FERMT2, SPATC1L, SLC39A11, INPP1, TIMP3, ZEB2, STX11, HLA-C, TNIP1, NFKBIA, PTGER4, CDH1, GAD1, COL1A1, NAB1, TIFA, FOSL2, VMP1, IER3, ACSL6, RELB, TAGLN2, EGR3, HLA-B, PRUNE2, ALCAM, FLVCR2, KCNK5, RIPPLY2, COTL1, FZD7, TANK, REL, ZFP36L1, PHLDA1, CFLAR, MAP7, SH2B3, IL10RA, VCAM1, JAK3, MAP3K8, ABTB2, BCL3, SMAD7, OPTN, RBMS3, FBN2, BCL2L1, TEX15, JAM2, PPP1R9B, KLF5, CXCL8, CBFA2T3, IKZF4, NAMPT, TRAF4, TMCC3, NR4A1, NEDD4L, CACNA1D, SLIT2, KCNC4, TMEM200A, IL15, FILIP1L, CD83, TRIB1, IL18R1, SGK1, LHX2, BACC1, LTB, ITPR1, BIRC3, FAS, PHACTR2, NEDD9, TNFAIP3, DLX2, PLAT, NRARP, KLHL5, IER2, ID2, TESPA1, SPAG1, CHRNA6, NR4A2, PDGFA, SORL1, DHRS3, RASSF2, CHST1, MMP2, BTG2, SORD, FOXO1, DUSP10, RASSF4, COA1, CYLD, NFKB2, ELL2, TRAF1, POPDC3, IFIT3, CSRNP1, MAML2, CPT1A, TNFSF9, SEC14L2, VAMP8, CHST15, CCDC28B, COL6A1, RXRA, FEZ1, NINJ1, SDC4, STYK1, IRAK2, PAG1, CAMK4, RAB9A, LMO4, RUNX2, ZDHHC21, NCOA7, EGR1, GEM, DUSP5, GADD45B, MAFF

Column: pone.0041003.s005.xls-sorting_Flag-Tax_UPREGUL_MOLT-Gene_symbol
Genes (205): TNIP1, FZD7, JAG1, KLF3, PDGFA, BCL2L1, CD53, DENND4A, DUSP5, DUSP22, TMEM120A, RAB9A, SLC39A11, ID2, CAMK4, FOXO1, DLX2, CHRNA6, BIRC3, SORL1, RELB, NRARP, DUSP1, AGPAT3, NCOA7, IL18R1, ZDHHC21, RNF19B, CYLD, MMP2, SPAG1, CREBRF, EPAS1, TRIP11, FSCN1, IL10RA, PAG1, MAP3K8, ADGRG6, IRF2, TRAF1, ARHGAP31, BHLHE40, JAK3, NFKBIZ, COL1A1, RORA, HLA-C, OPTN, NR4A2, HIP1, TMEM200A, STAT2, POPDC3, NFKB2, IL15, HLA-A, BCL3, SH2B3, BTG2, ICAM1, CHST1, ZFP36L1, B4GALT1, GAD1, COTL1, STX11, IFIT3, DMD, BACH2, TRIB1, RGP1, FILIP1L, FLVCR2, EGR1, DHRS3, RPL36, MTFP1, YAP1, NEDD9, MEF2C, SEC14L2, TSPAN17, JUNB, APLF, ABTB2, CACNA1D, ALCAM, CTSB, FEZ1, FERMT2, RGS16, ZBTB1, COA1, ELL2, TIMP3, RXRA, ZEB2, PDLIM4, RUNX2, TMCC3, NAB1, PHACTR2, TNFSF9, FOSL2, MAFF, TNFSF4, PLAT, SGK1, PTGER4, FBN2, RASSF2, KCNK5, TANK, SPATC1L, VAMP8, SORD, CHST6, TMEM45A, CPT1A, GATA3, ACSL1, IL27RA, NAMPT, MAP7, SMAD7, SYNGR2, LYST, IER3, ITPR1, INTS6L, TNFAIP3, CD83, ACSL6, KLHL5, TGFBR3, TESPA1, IKZF4, KLF5, GADD45B, LMO4, LTB, REL, DUSP10, NR4A1, CFLAR, CCDC28B, SPOCK2, PNRC1, FLT1, ZBTB46, PRUNE2, PPP1R9B, DAAM2, SLC25A44, NAB2, RIPPLY2, TRAF4, TAGLN2, SLC41A2, CAPN5, JADE2, KCNC4, GGT1, FAS, SLIT2, NPL, TEX15, IER2, CXCL2, VCAM1, SDC4, INPP1, COL6A1, CSRNP1, TRIM22, BACC1, RARA, GEM, NFKBIA, HLA-B, PHLDA1, CHST15, LHX2, VMP1, CXCL8, EGR3, CDH1, JAM2, PTP4A3, NIBAN1, PFKL, RASSF4, RAB27A, RBMS3, STYK1, IRAK2, NINJ1, ABAT, CBFA2T3, MAML2, TIFA, PSTPIP2, NEDD4L, SSTR2
